Paper: PMC11758061
Source: Rummagene, which extracts columns of genes from supplementary tables. Genes are given as human symbols even where the study used another organism, and not in the table's order.

Column: 100214.nxml-Table_4-Gene_id; 100214.nxml-Table_4-Symbol
Genes (9): CTPS1 CREM LRIG1 LZTS3 MAPK8 SDC2 CCL2 RNF152 SPTBN4

Column: 100214.nxml-Table_5-Gene_id
Genes (25): RCCD1 SRGN CDKN1A SLC12A2 LTF PPP1R3E ITGAV LHFPL2 FAM177A1 ZMIZ1 P2RX1 SERPINA1 TNS1 HSPA1L C3 HPSE CD151 CD27 C5 HP LRRC32 RTN1 TF SERPING1 IRF2

Column: 100214.nxml-Table_5-DEGs
Genes (24): CDKN1A TF ITGAV RCCD1 SLC12A2 TNS1 RTN1 HP P2RX1 FAM177A1 IRF2 CD27 LTF SERPING1 PPP1R3E LHFPL2 LRRC32 CD151 C3 HPSE SRGN C5 ZMIZ1 SERPINA1
